Paper: PMC11391566
Source: Rummagene, which extracts columns of genes from supplementary tables. Genes are given as human symbols even where the study used another organism, and not in the table's order.

Column: ao4c01203_si_002.xlsx-Module_Node_List-Label
Genes (10): MMP1, AKT1, PTGS2, F2R, IL6, ADIPOQ, FOS, PPARG, PPARA, FASN

Column: ao4c01203_si_002.xlsx-Node_Table-Label
Genes (23): AKT1, PTGS2, MAOB, CXCL8, FASN, IL6, CAT, PRL, NOS2, CYP3A4, FOS, CRP, PPARA, F2R, MMP1, NCOA2, MAOA, PPARG, ADIPOQ, TRH, CYP1A2, CYP1B1, INSR

Column: ao4c01203_si_002.xlsx-Node_List-Label
Genes (53): MMP1, TNF, ALOX5, TH, VCAM1, NCOA2, IL2, NQO1, CAT, CASP3, PTGS2, INSR, SLC6A4, CYP3A4, EGF, CYP1B1, MAOB, ACP3, AKT1, ACACA, PARP1, MMP9, PTEN, MAOA, IL6, SERPINE1, CXCL8, PON1, CYP1A2, NOS2, PLAT, SLC2A4, F2R, HMOX1, IFNG, PPARA, CRP, PTGS1, TP53, FASN, ADIPOQ, PPARG, NR1I3, MPO, F3, GLDC, PRL, FOS, TRH, CRH, BCL2, PPARD, NCF1
